Paper: PMC12828041
Source: Rummagene, which extracts columns of genes from supplementary tables. Genes are given as human symbols even where the study used another organism, and not in the table's order.

Column: 41467_2025_67557_MOESM5_ESM.xlsx-Supplementary_Data_3-pathway_name
Genes (58): ADGRE5, AGRN, ALCAM, ANXA1, APP, CALCR, CD22, CD34, CD46, CD6, CD86, CD96, CD99, CDH1, CDH5, CHDH, CRYGC, CSF3, EGF, EPGN, ESAM, F11R, FCER2, FN1, ICOS, IGF1, IL10, IL16, IL1A, IL6, ITGB2, LCK, LIFR, MIF, MPZ, NAMPT, OSM, PECAM1, PROS1, PTN, PTPRC, PTPRM, RNASE2, SELE, SELL, SELPLG, SEMA3F, SPP1, THBS1, THY1, TIGIT, TNF, TNFRSF9, TNFSF10, TNFSF13B, TNFSF14, VEGFA, VTN

Column: 41467_2025_67557_MOESM5_ESM.xlsx-Supplementary_Data_3-ligand
Genes (163): ADGRE5, ADM, AGRN, ALCAM, ANGPT2, ANGPTL1, ANGPTL2, ANGPTL4, ANGPTL7, ANXA1, APP, AREG, C3, CADM1, CADM3, CCL14, CCL2, CCL3, CCL3L1, CCL5, CD22, CD34, CD46, CD6, CD69, CD86, CD96, CD99, CDH1, CDH5, CLDN11, CLEC2B, CLEC2D, COL1A1, COL1A2, COL4A1, COL4A2, COL6A1, COL6A2, COL6A3, CSF1, CSF3, CTSG, CXCL1, CXCL10, CXCL12, CXCL13, CXCL16, CXCL2, CXCL3, CXCL6, CXCL8, CXCL9, DSC2, DSG2, EDN1, EFNA1, EFNA5, EFNB2, EPGN, EREG, ESAM, F11R, FCER2, FGF1, FGF18, FGF2, FGF7, FN1, GAS6, GZMA, HBEGF, HLA-A, HLA-B, HLA-C, HLA-DMA, HLA-DMB, HLA-DOB, HLA-DPA1, HLA-DPB1, HLA-DQA1, HLA-DQA2, HLA-DQB1, HLA-DRA, HLA-DRB1, HLA-DRB5, HLA-E, HLA-F, HSPG2, ICAM1, ICAM2, ICOSLG, IFNG, IGF1, IGF2, IL10, IL16, IL1A, IL1B, IL6, ITGB2, JAG1, JAG2, JAM2, LAMA2, LAMA4, LAMA5, LAMB1, LAMB2, LAMC1, LCK, LGALS9, LIF, MDK, MIF, MPZL1, NAMPT, NECTIN1, NECTIN2, NEGR1, OSM, PDGFB, PDGFC, PDGFD, PECAM1, POSTN, PROS1, PRSS2, PTN, PTPRC, PTPRM, SELE, SELL, SELPLG, SEMA3B, SEMA3C, SEMA3E, SEMA3F, SEMA4A, SEMA4D, SEMA6A, SEMA7A, SPP1, TGFB1, THBS1, THBS2, THY1, TIGIT, TNF, TNFSF10, TNFSF13, TNFSF13B, TNFSF14, TNFSF9, TNXB, VEGFA, VEGFB, VEGFC, VEGFD, VTN, WNT11, WNT2B, WNT4

Column: 41467_2025_67557_MOESM5_ESM.xlsx-Supplementary_Data_3-receptor
Genes (118): ACKR1, ACKR3, ALCAM, AXL, C3AR1, CADM1, CADM3, CALCRL, CCR1, CD22, CD28, CD34, CD36, CD4, CD44, CD47, CD55, CD6, CD72, CD74, CD8A, CD8B, CD96, CD99, CDH1, CDH11, CDH5, CLDN11, CSF1R, CSF3R, CTLA4, CXCR1, CXCR2, CXCR3, CXCR4, CXCR6, DAG1, DSC3, DSG2, EDNRB, EGFR, EPHA2, EPHA4, ERBB4, ESAM, F11R, F2R, FGFR1, FGFR2, FLT1, FPR1, FPR2, FZD4, FZD6, FZD7, GLG1, HAVCR2, ICAM1, ICAM2, ICOS, IGF1R, IGF2R, IL1R2, INSR, ITGAL, JAG1, JAM2, KDR, KLRB1, KLRK1, LILRB1, LILRB3, LRP1, LTBR, MERTK, MPZL1, MRC1, NECTIN1, NECTIN2, NEGR1, NOTCH1, NOTCH2, NOTCH4, NUCLEOLIN, PDGFRA, PDGFRB, PECAM1, PILRA, PLXNA2, PLXNA4, PLXNB2, PLXNC1, PLXND1, PODXL, PTPRC, PTPRM, PTPRZ1, PVR, SDC1, SDC2, SDC3, SDC4, SELE, SELL, SELP, SPN, TEK, TIGIT, TLR4, TNFRSF10A, TNFRSF13B, TNFRSF13C, TNFRSF14, TNFRSF17, TNFRSF1A, TNFRSF1B, TNFRSF9, VCAM1
